Source: Rummagene, which extracts columns of genes from supplementary tables. Genes are given as human symbols even where the study used another organism, and not in the table's order.

Genes (19): AFP, ALB, ARG1, CDH1, CDH2, CTNNB1, GAPDH, KRT19, MACF1, MMP14, MMP3, MMP7, MYC, NOTCH1, NRCAM, SNAI1, VIM, WNT7A, ZEB1
Column: 13046_2023_2893_MOESM10_ESM.docx-4-Antibodies
Caption: From March 20**1**  Additional file 10: Supplementary Materials and Methods. Supplementary Text. Fig. S1. The use of NRCAM for HCC diagnosis and metastasis prediction. (A) Flowchart. HCC: Hepatocellular carcinoma, ICC: Intrahepatic cholangiocarcinoma, TCGA: Cancer Genome Atlas, ROC: receiver operating curve. (B) A ROC was used to evaluate the predictive value of serum AFP, PIVKA-II, and NRCAM for HCC diagnosis. (C) IHC staining for ARG1 and Hep Par 1 in HCC without metastasis. (D) IHC staining of ARG1 and Hep Par 1 for HCC with metastasis. Fig. S2. Single-cell profile and evolution trajectory of metastasis HCC. (A) Experiment procedure overview. Five scRNA-seq datasets were generated from HCC tumor tissues to provide transcriptomes for 36,085 individual cells. H&E, IHC, and IF were performed on FFPE tissue in parallel. (B) A UMAP demonstrating the 23 main cell clusters. (C) Violin plots showing the normalized expression for cell type-specific markers. (D) Cell type assignment to clusters. (E) Potential hepatocyte trajectory with color scales representing pseudotime. Epcam expression across the trajectory with color scales representing expression. Potential hepatocyte trajectory for seven distinct cell states. State 1-2 represented LCSCs, and state 3-7 mature HCC. The red arrows demonstrate the potential cell-level evolutionary trajectory. Fig. S3. Marker expression in HCC. (A) KRT19 expression trajectory, color scale represents expression. (B) trajectory of adult liver markers (TAT, TDO2, SSTR2, CYP7A1, CYP3A4 and CYP2B6), color scale represents expression. (C) large-scale copy number variation (CNV) identified in hepatocytes from the five patients using scRNA-seq data, normal hepatocytes were used as a reference; amplification is represented using red and blue for deletion. (D) Cell ratio of aneuploid in clusters. (E) Epithelial scores (consisting of SFN, EPCAM, KRT17, KRT86, KRT81, KRT18, KRT222, KRT10, KRT23, KRT19, KRT80, KRT36, KRT17 and KRT27) for the hepatocyte clusters. (F) UMAP demonstrating malignant cells (red) identified by CNV and epithelial scoring. (G) GSEA plots showing stemness gene enrichment patterns and marker expression according to NRCAM status (high to low) in TCGA samples. (H) MYC expression according to NRCAM status (high to low) in TCGA samples. (I) TCGA NRCAM and MYC expression correlation. P=<0.05 (*). Fig. S4. Regulation of NRCAM in mouse LCSCs. (A) MIG-Vec, MIG-MYC, MIG-NRCAM, MIG-MYC-NRCAM, and MIG-MYC-shNRCAM plasmid structures. (B) qPCR and (C) western blotting for shRNA-mediated NRCAM inhibition, shRNA1 had a good inhibitory effect on NRCAM and was used in subsequent experiments. (D, E) The GFP positive rate of MIG-Vec and MIG-MYC organoids two and 14 days after transduction. (F) MYC and Nrcam levels in MIG-Vec and MIG-MYC organoids. (G) Plate clone formation assay for MIG-Vec and MIG-MYC organoids. (H, I) GFP positive rate of MIG-Vec and MIG-NRCAM organoids two and 14 days after transduction. (J) NRCAM and Myc l [...]

Paper: PMC10664624
